Source: Rummagene, which extracts columns of genes from supplementary tables. Genes are given as human symbols even where the study used another organism, and not in the table's order.

Genes (36): ABAT, ABCD1, ACADM, ACP5, ADAM28, ADAMTS3, ADRM1, AIF1, AIM2, AKT3, ASB2, ASGR2, B2M, B3GAT1, BTLA, BTN2A2, CBX6, CCL16, CCL3L1, CCL5, CCR2, CD2, CD22, CD40, CD70, CREB5, CXCL10, CYP27A1, DDX4, GIPR, GPR146, HLA-E, IDO1, IL17A, PRF1, VSIR
Column: 41598_2025_86164_MOESM2_ESM.xlsx-ICI_of_EM-associated_genes-Unnamed_1

Genes (34): AHCYL1, AHSA1, AQP9, AXL, BIRC3, C1QC, CCL1, CD101, CD14, CD180, CD19, CD226, CD274, CD58, CD72, CDA, CDK5R1, CFP, CPA3, CSRP2, CYBB, DAB2, DDX55, GZMA, HLA-A, IFIT1, IL17RA, LAG3, PLAT, SELP, SMCO4, TBX21, TPO, VSIR
Column: 41598_2025_86164_MOESM2_ESM.xlsx-ICI_of_EM-associated_genes-Unnamed_2

Genes (35): ADAM8, AHR, ALDH1A2, ASGR1, BRIP1, BST2, BTN3A2, C1GALT1C1, C2CD4A, C5orf15, CAPG, CCL14, CCND1, CD109, CD160, CD2, CD27, CD70, CD79B, CD8B, CHST15, CLEC5A, CMA1, CTLA4, DAPK1, DDX17, DYRK2, HLA-C, IFIT2, IRAG2, LGALS9, NIBAN3, PDCD1, TAP1, TGFBR2
Column: 41598_2025_86164_MOESM2_ESM.xlsx-ICI_of_EM-associated_genes-Unnamed_3

Genes (32): AHCYL2, ALDH3A2, BCL6, BLK, C1orf54, C2CD4B, CCL20, CCL23, CCL3L3, CCT6B, CD1D, CD244, CD28, CD86, CDH2, CDHR1, CNPY3, CTSG, CXCL10, CXCL2, DLC1, FCRL1, FOSB, FOXP3, HIGD1A, ICOSLG, IFIT3, LGMN, PDCD1LG2, RPL37A, S100A12, TNFRSF9
Column: 41598_2025_86164_MOESM2_ESM.xlsx-ICI_of_EM-associated_genes-Unnamed_4

Genes (33): ALCAM, ALDH9A1, APOBEC3A, ARHGAP15, CA2, CARD8, CCL14, CCL26, CCL4, CD19, CD200, CD207, CD274, CD37, CD40LG, CNPY4, CRTAM, CXCL13, CXCR4, DCAF12, DNAJC12, FCRL3, HLA-DQB1, ICOS, IDH3A, IRF7, ITGA4, NECTIN3, NOTCH3, PLAUR, RRP12, SLAMF1, UPK3A
Column: 41598_2025_86164_MOESM2_ESM.xlsx-ICI_of_EM-associated_genes-Unnamed_5

Genes (32): ACTG1, AIM2, AKR7A3, ALOX15, B3GALNT1, CASP5, CCL18, CCL5, CD300LB, CD302, CD3D, CD80, CD83, CPM, CREB1, CSF2RA, CTLA4, CXCL9, DRC2, DUSP6, DYNLL1, FCGR2A, FCRL5, GPR183, HLA-DQB2, ICOS, IL3RA, ISG20, L1CAM, MS4A1, TGFBR3, TNFSF14
Column: 41598_2025_86164_MOESM2_ESM.xlsx-ICI_of_EM-associated_genes-Unnamed_6

Genes (32): AMT, ANXA5, ATP5F1B, BBS12, CCNB1, CD209, CD3E, CD84, CEACAM3, CNR1, CRTC2, CTSZ, FCGR2B, FCN1, FCRLA, GNAI1, GNLY, GPR137B, GPRC5C, HAVCR2, HLA-DQA2, IL11RA, LIPA, MAGED1, MMP25, MMP7, MX1, NR4A3, PDCD1LG2, SLAMF1, TNFRSF17, TNFSF15
Column: 41598_2025_86164_MOESM2_ESM.xlsx-ICI_of_EM-associated_genes-Unnamed_7

Genes (30): ARL1, ATP5MG, ATP6V1B2, BST1, CCL11, CCR7, CD33, CD3G, CNR2, CRTC3, CXCL1, FCGR3A, FGF2, FTL, GRIN1, GZMB, HAL, HDAC9, HLA-DQA1, ICAM1, IL17C, LAG3, LAMP3, LRP1, MX2, NUCB2, ST3GAL6, TIGIT, TNFRSF18, TNFSF18
Column: 41598_2025_86164_MOESM2_ESM.xlsx-ICI_of_EM-associated_genes-Unnamed_8

Genes (32): ATIC, ATP6V1A, CD151, CD36, CD69, CD70, CFL1, CSF2, CYTH1, DEPDC5, DUSP2, EIF1, FERMT3, GNG7, GPR18, HDGFL2, HLA-A, HLA-DQA1, HLA-E, HSPA6, IFNG, IL17F, IL4I1, INKA2, LAIR1, LRRC42, MX2, NRP2, OFD1, RSAD2, TNFRSF25, TNFSF4
Column: 41598_2025_86164_MOESM2_ESM.xlsx-ICI_of_EM-associated_genes-Unnamed_9

Genes (32): ATP5F1A, BCL2L1, CD47, CD8A, CDK5, CEBPA, CXCL9, DAXX, DAZAP2, EIF4A1, ESCO2, FFAR2, GPSM3, HLA-DMA, HVCN1, IL12A, IL17RC, IL33, ITGA9, KLRC1, KRT86, MARCO, MICAL3, OGT, OSBPL1A, PDE6C, PORCN, TIGIT, TNFRSF4, TNFSF10, TNFSF8, TNFSF9
Column: 41598_2025_86164_MOESM2_ESM.xlsx-ICI_of_EM-associated_genes-Unnamed_10

Genes (30): ADA2, ANXA1, C1QB, CAPZA1, CD48, CETN3, CTBS, CXCL12, DGKH, ETS1, FPR1, FUT4, HLA-DOB, ICOSLG, IL10RB, IL12B, IL17RE, IL18BP, MAK, MLST8, MMP12, PDE4B, PDIA4, PKD2L2, PSMC4, RNASE3, RUBCN, SPIB, TNFRSF8, TNFSF9
Column: 41598_2025_86164_MOESM2_ESM.xlsx-ICI_of_EM-associated_genes-Unnamed_11

Genes (28): CD52, CLEC10A, CSE1L, CXCL10, CXCR1, DLL4, ELMOD3, EXO1, FPR2, GPR65, HLA-DOB, HLA-DRB1, ICAM2, IL23A, IL4R, IRF1, KIR3DL1, KLRF1, LILRA5, MNDA, NCF1, PHLDA1, S100A4, SERTAD2, SNURF, TLR2, TNFRSF9, UPP1
Column: 41598_2025_86164_MOESM2_ESM.xlsx-ICI_of_EM-associated_genes-Unnamed_12

Genes (27): BMPER, CD53, CD86, CLEC4A, DPYD, ENTPD5, EXOC6, FRAT2, GEMIN6, HFE, HIVEP2, IL21R, IL32, IL5RA, ILDR1, ITGAL, LGALS1, MRC1, PLA2G2D, PLA2G4A, PRF1, RDX, SIGLEC8, SIRPA, SPCS3, STEAP4, TNFSF14
Column: 41598_2025_86164_MOESM2_ESM.xlsx-ICI_of_EM-associated_genes-Unnamed_13

Genes (28): BMP8A, CCNA1, CD59, CSF1R, ERBB3, GNLY, GPR27, HLA-B, IARS1, ITGA2, ITGAM, KIR2DS1, LAMP2, LONRF3, MAPK7, MARCKSL1, METTL21A, MGAM, MS4A6A, P2RY10, P2RY14, PDCD1, PNOC, RAB27B, RRAGD, SLC6A4, STAT1, TMED2
Column: 41598_2025_86164_MOESM2_ESM.xlsx-ICI_of_EM-associated_genes-Unnamed_14

Genes (28): BTNL8, C5AR2, CD6, CEACAM8, CTSS, CXCL11, DACH1, ENG, F11R, FCRL2, GPT2, HLA-DRB5, ITK, KIR2DS2, KLHL7, LAIR1, LILRB5, MBP, MX1, PARVG, PELO, PTGS2, RBMS3, SH2D6, SP100, TACSTD2, TBX21, TOGARAM2
Column: 41598_2025_86164_MOESM2_ESM.xlsx-ICI_of_EM-associated_genes-Unnamed_15

Genes (26): BACH2, CD68, CLIC2, CXCR2, DAPK2, EGR3, FCAR, GZMA, HLA-DOA, HMOX1, IL21R, INPP5F, KIF11, KIR2DS5, KLRG1, KRT80, MMP15, NOS2, PLEK, PSAP, RNASE2, RNF125, SYNM, TNFRSF8, TNIP2, TXNIP
Column: 41598_2025_86164_MOESM2_ESM.xlsx-ICI_of_EM-associated_genes-Unnamed_16

Genes (26): ABCA1, ADGRE3, CD276, CD7, COX7A2L, CR2, CYRIA, DPP4, GZMH, HLA-DPB1, HSPA4, IGF1, IL17B, KNTC1, LAMC1, MS4A2, PILRA, PNPLA6, PRSS23, PTGER2, RAB38, SRA1, STAP1, TMPRSS3, TNFRSF10C, TNFSF15
Column: 41598_2025_86164_MOESM2_ESM.xlsx-ICI_of_EM-associated_genes-Unnamed_17

Genes (23): ABCB1, BASP1, CD96, CREB3L4, FASLG, GATA3, GZMK, HLA-DRA, HSPB6, ITGA2B, LCORL, LRRC32, NUF2, PLAU, PTGES2, PTGIR, TAGAP, TCL1A, TIRAP, TMBIM6, TNFRSF14, TNFRSF6B, TNFRSF9
Column: 41598_2025_86164_MOESM2_ESM.xlsx-ICI_of_EM-associated_genes-Unnamed_18

Genes (22): ADAMTS12, AKNA, BIRC5, CFHR3, CSF1, CSF3R, FCGR1A, GABARAP, IDO2, IGSF6, IL2RB, IL33, ILF2, ISM2, LMNB1, MC5R, PQBP1, PRC1, S100A8, ST8SIA4, TREM1, ZCCHC2
Column: 41598_2025_86164_MOESM2_ESM.xlsx-ICI_of_EM-associated_genes-Unnamed_19

Genes (20): ANK1, ARHGAP25, CD276, CDC25C, CHRM3, CSNK2A2, CX3CR1, FN1, GPX1, HK3, ITIH2, LCK, MICA, PSAT1, PTGES, S100A9, SLC18A2, STAB1, TEX264, TREML1
Column: 41598_2025_86164_MOESM2_ESM.xlsx-ICI_of_EM-associated_genes-Unnamed_20

Genes (20): AMPD2, ANKRD22, CCL21, CCR8, CD40, CDC7, CLEC7A, CSTA, FSTL1, HLA-F, IKZF1, KDM4C, KRT23, MPL, MPZL1, NCAM1, RGS1, RHOA, TNFRSF12A, VNN1
Column: 41598_2025_86164_MOESM2_ESM.xlsx-ICI_of_EM-associated_genes-Unnamed_21

Genes (19): B3GALT2, CD27, CENPF, CLTB, COL23A1, CSTB, FABP1, FES, FUCA1, HLA-G, KIR2DS4, NCR2, NKG7, PROK2, RTKN2, SCARB1, SLC25A37, TNFRSF4, TNFSF12
Column: 41598_2025_86164_MOESM2_ESM.xlsx-ICI_of_EM-associated_genes-Unnamed_22

Genes (18): C1orf162, CAMTA1, CD14, CD38, COL4A4, CSF3, CTPS1, CXCR6, FABP5, GBP3, HLA-DMB, KIRREL3, NPL, NRP1, PIK3IP1, RALB, SAMSN1, TNFSF14
Column: 41598_2025_86164_MOESM2_ESM.xlsx-ICI_of_EM-associated_genes-Unnamed_23

Genes (18): BLNK, CCR9, CLEC17A, COL5A3, CTSD, DHFR, FADD, FZD2, GLS2, HHLA2, HLA-DPA1, PDCD1LG2, PTRH2, RETNLB, SDCBP, SELL, TNFSF4, TREML4
Column: 41598_2025_86164_MOESM2_ESM.xlsx-ICI_of_EM-associated_genes-Unnamed_24

Genes (17): BMP3, CD244, CD40, CLEC9A, DAB1, EVI5, FST, GASK1B, GRB2, IFIT3, MFAP3L, NFATC2IP, PDCD6, RNF141, TIMM13, TRAT1, VNN2
Column: 41598_2025_86164_MOESM2_ESM.xlsx-ICI_of_EM-associated_genes-Unnamed_25

Genes (15): CD274, CX3CL1, DLEU7, GATA2, GSTA4, HNMT, LST1, MICB, MINPP1, PRDX1, PTGDR2, RETNLB, SEC14L1, XPO6, ZAP70
Column: 41598_2025_86164_MOESM2_ESM.xlsx-ICI_of_EM-associated_genes-Unnamed_26

Genes (14): BCL2, BMP5, CLEC4C, DOC2B, GMPR, HAVCR2, HELLS, IFIT2, IFT80, KIR2DL1, MSRB1, RAE1, RPS24, SLC15A3
Column: 41598_2025_86164_MOESM2_ESM.xlsx-ICI_of_EM-associated_genes-Unnamed_27

Genes (13): CD27, CD4, CDC5L, CXCR2, EMP1, EMP3, HDC, IL26, ISG15, KIR2DL3, RAET1E, RPS7, TNFAIP2
Column: 41598_2025_86164_MOESM2_ESM.xlsx-ICI_of_EM-associated_genes-Unnamed_28

Genes (13): BTLA, CD300LF, F12, FGF18, HEY1, KIR3DL1, LAIR2, NME8, OAS2, RPS9, SIGLEC7, TNFRSF10D, UBD
Column: 41598_2025_86164_MOESM2_ESM.xlsx-ICI_of_EM-associated_genes-Unnamed_29

Genes (12): ABTB1, ACTR3, BMP2, DBNL, FRMD4A, FURIN, FUT5, HOXA1, KIR3DL2, LGALS9, REL, SIGLEC9
Column: 41598_2025_86164_MOESM2_ESM.xlsx-ICI_of_EM-associated_genes-Unnamed_30

Genes (12): CCL13, CRYBB1, CXCL14, FZR1, GAB3, HS2ST1, KLHL21, NCR1, OAS3, RAB1A, TMIGD2, TYRO3
Column: 41598_2025_86164_MOESM2_ESM.xlsx-ICI_of_EM-associated_genes-Unnamed_31

Genes (10): CCL28, CD28, CD44, CHST12, FOSL1, GATM, HRH1, HS3ST1, PHRF1, SLA
Column: 41598_2025_86164_MOESM2_ESM.xlsx-ICI_of_EM-associated_genes-Unnamed_32

Genes (10): BCL11B, CD48, CLIC3, CXCL3, GFPT2, HLA-DQA2, IGFBP5, PPARG, TSLP, WNT5B
Column: 41598_2025_86164_MOESM2_ESM.xlsx-ICI_of_EM-associated_genes-Unnamed_33

Genes (9): BMP6, BST2, CDH3, GPR25, IVNS1ABP, KANK2, SIGLEC5, SLC7A7, TNFRSF25
Column: 41598_2025_86164_MOESM2_ESM.xlsx-ICI_of_EM-associated_genes-Unnamed_34

Genes (9): CCL21, CD40LG, GREM2, KIR2DL2, LDB3, MYL6B, OAS1, SLAMF9, SPP1
Column: 41598_2025_86164_MOESM2_ESM.xlsx-ICI_of_EM-associated_genes-Unnamed_35

Genes (7): ADORA2A, CXCL9, HAVCR1, LGMN, NAA16, NOX1, TREM2
Column: 41598_2025_86164_MOESM2_ESM.xlsx-ICI_of_EM-associated_genes-Unnamed_36

Genes (5): CCL23, HSD11B1, PLA2G2A, UBASH3A, VTCN1
Column: 41598_2025_86164_MOESM2_ESM.xlsx-ICI_of_EM-associated_genes-Unnamed_37

Genes (5): CD160, HUNK, IFIT1, IL6, YBX2
Column: 41598_2025_86164_MOESM2_ESM.xlsx-ICI_of_EM-associated_genes-Unnamed_38

Genes (6): CCDC88A, CD44, CYP27B1, IFITM3, IGF2, TNFRSF18
Column: 41598_2025_86164_MOESM2_ESM.xlsx-ICI_of_EM-associated_genes-Unnamed_39

Genes (6): CLEC1A, EIF3M, IL17RD, IL1RN, RCSD1, TNFSF18
Column: 41598_2025_86164_MOESM2_ESM.xlsx-ICI_of_EM-associated_genes-Unnamed_40

Paper: PMC11754470
